Paper: PMC11747666
Source: Rummagene, which extracts columns of genes from supplementary tables. Genes are given as human symbols even where the study used another organism, and not in the table's order.

Column: dgae459.nxml-Table_3-Gene
Genes (6): HK1, GLUD1, HADH, GCK, KCNJ11, HNF4A
